Paper: PMC8633574
Gene lists read by software from the paper's tables and supplementary files (Rummagene). Names were converted to human gene symbols, whatever the organism studied; row order is not kept.

Column: main.nxml--Sample
Caption: (2, 4, and 6 h) on the degree of protein hydrolysis are presented in **Table 1**  IC50 values of lipase and cholesterol esterase inhibitory activities of amaranth protein hydrolysates generated by bromelain, chymotrypsin, and actinase E after 2, 4 and 6 h and degree of hydrolysis as the amino group content (AN)CEAPIAB2AB4AB6AC2AC4AC6AE2AE4AE6
Genes (6): ADCY2, ADCY4, ADCY6, NBPF10, SERPINF2, SLC4A9
